Paper: PMC12414956
Gene lists read by software from the paper's tables and supplementary files (Rummagene). Names were converted to human gene symbols, whatever the organism studied; row order is not kept.

Column: fcvm-12-1636812.nxml-Table_1-Unnamed_2
Genes (27): ATL3 DCN EFEMP1 EFEMP2 ELN FBLN1 FBLN2 FBLN5 FBN1 FBN2 FBN3 FN1 LOXL1 LTBP1 LTBP2 LTBP3 LTBP4 MFAP1 MFAP2 MFAP3 MFAP4 MFAP5 MGP PGS1 TGM2 TNXB VCAN

Column: fcvm-12-1636812.nxml-Table_1-Unnamed_3
Genes (47): ADAMTSL3 ADAMTSL4 ADAMTSL5 BGN CLU COL16A1 COL6A1 COL6A2 COL6A3 COL6A6 COL8A1 COL8A2 DCN EFEMP1 EFEMP2 ELN EMILIN1 EMILIN2 FBLN1 FBLN2 FBLN5 FBN1 FBN2 FBN3 FN1 HSPG2 IBSP LOX LOXL1 LTBP1 LTBP2 LTBP3 LTBP4 MFAP1 MFAP2 MFAP3 MFAP4 MFAP5 MGP SPARC SPP1 TGFBI TGM2 TNC TNXB VCAN VTN
